Source: Rummagene, which extracts columns of genes from supplementary tables. Genes are given as human symbols even where the study used another organism, and not in the table's order.

Genes (6): PRB3, GPANK1, MSH5, C6orf47, BAG6, CLIC1
Column: 41586_2024_8319_MOESM1_ESM.pdf-2-ALE4_group

Paper: PMC11735389
